Paper: PMC5228035
Gene lists read by software from the paper's tables and supplementary files (Rummagene). Names were converted to human gene symbols, whatever the organism studied; row order is not kept.

Column: srep40569-s5.xls-Methyl_gene_in_cancer-Supplementary_Table_4_Lists_of_PEITC-_PRC1-_or_PRC2_target_genes_and_frequently_methylated_genes_in_cancer; srep40569-s5.xls-Methyl_gene_in_cancer-Unnamed_3
Caption: Supplementary Table S4
Genes (328): JAK3, GATA4, GLI2, OGG1, GDNF, PCDH1, SGCE, AFF3, RUNX3, GSX1, EPHA5, RASSF1, BCR, DDR2, EPB41L3, CCND2, MKRN3, ANGPT2, TWIST1, RARB, PAX1, B3GALT5, IRX1, IKZF1, CALCA, NEFL, MAFB, GSTP1, IL1RN, MYLK, CCND1, ASCL2, ETV1, ARHGAP9, ADGRL3, DLK1, HIC1, GRB7, COL1A1, ADAMTS1, ADAMTS12, PDX1, CDH13, IGFBP1, FOXD2, TMPRSS4, EPHX1, ROR2, MAPK4, UGT1A1, STAT5A, IL10, LMTK1, FOXF1, MFAP4, CHRDL1, FLT1, GHSR, DSG1, CD2, TRAPPC9, SNCB, SFTPD, BMP6, CCNA1, TNFRSF1B, LOX, HOXA5, MYOD1, IGFBP7, TIE1, WNT1, ZNF582, FANCF, SPARC, SNRPN, DDIT3, DDR1, ADCYAP1, COL4A3, TGFB3, OTOP1, OSM, ERG, DAPK1, FOXB1, HPN, HHIP, HOXA2, HCK, THPO, DKC1, INS, CD1A, MMP9, PYCARD, GATA2, LYN, NKX2-6, FOXC1, PRSS8, FAT4, PPP2R2B, RASGRF1, SUSD5, CDH1, PPP1R14A, SNCG, HDAC1, FLRT2, ST8SIA1, CCN2, SPI1, FHIT, APC, TM7SF3, LEFTY2, EFNB1, NKX2-2, L1CAM, ADGRE3, ACVR1, SLIT2, MUSK, KIT, CSMD1, COL1A2, TP73, MAGEA1, CTAG2, CREBBP, GSTM2, MCAM, GUCY2D, EVI2A, SOX21, HSD17B12, CD34, UGT1A7, CFTR, CCL3, FGF8, G6PD, RARA, FOXI2, SEPTIN5, GSTM1, ZIM2, TAMALIN, BCAT1, CXCL12, PROM1, CD81, GRIA2, HSD17B4, CD40, S100A4, BCAP31, NOS3, TNK1, SFRP5, BMP3, SEPTIN9, VAV1, CNNM1, IL18BP, CEBPA, MGMT, SLC5A8, MT1M, MYBL2, ANK2, TERT, WNT2, MEIS1, ALK, HOXA9, ZSCAN18, CDKN2A, LTB4R, GFI1, EDIL3, PTGS1, CDKN1C, SLC14A1, OTX2, TBX1, MYH11, CBX8, FZD9, DLX5, PLS3, COL18A1, WNT10B, FASTK, ZNF471, PECAM1, IRF4, FGF3, ABCC2, CAVIN3, TMEFF2, ALPL, TNFRSF10D, CTLA4, ESR1, SERPINB5, ST6GAL1, PARP1, SOCS1, TNFRSF10C, GALR1, NRG1, FLT4, LHX6, EGF, GABRB3, BDNF, KCNK4, HS3ST2, DNAJC15, IFNGR2, HSD17B14, IRX2, ETS1, MEST, FBN1, KRT13, IRAK3, TFF1, PAX6, PDE1B, CYP24A1, ERN1, FGFR2, NPY, ADCY8, TJP2, SLC5A5, MPO, NID1, PENK, GDF10, NGFR, FGF5, FOXD3, MTHFR, MAS1, BRCA1, GAS7, NEUROD1, CHD2, SFRP4, COL4A2, GJB2, ATP10A, MLH1, BCL2A1, SDC2, ONECUT2, EFEMP1, WRN, LAT, FES, MAMDC2, HLA-DPB1, CA4, SOD3, IGFBP3, GUCY2F, HOXA11, ABCB1, IHH, AGXT, HDAC9, CAV1, CMTM2, SLC32A1, EPHB6, EVX1, KRABD3, EYA4, CFD, TNFSF8, NKX2-3, SCNN1B, PDGFRB, LCK, SIN3B, TCF21, S100A2, DMRTA2, THBS1, TNF, RBP1, SALL1, COMT, SFRP1, COL4A1, P2RX7, CDKN2B, ACTG2, BCL2, PLAU, MMP1, CSF2, PTK6, MMP2, ESR2, SLC22A2, TIMP3, EBF3, PADI4, GADD45A, BTK, DES, GATA5, PGR, CD86, SFRP2, SLC6A15, AQP1, GSPT1, ISL1, EDNRB, PHC2, EPHA7, HLA-DPA1

Column: srep40569-s5.xls-PRC2_target-Search_Term; srep40569-s5.xls-PRC2_target-Gene_Symbol
Caption: Supplementary Table S4
Genes (367): KCNA1, ST7, SMOC2, CDH13, CXCL16, RBP7, CCNE1, BNC1, CYP2W1, CDCA8, RHOBTB3, AKAP9, CXCL12, TNFRSF19, RBP4, SLC2A3, CBX8, ABHD5, HES1, PTPRA, SALL1, BTBD3, WT1, MCM4, NLK, EGFR, CD44, DCC, HMGN2, SLC2A14, HRK, TGFB2, MT1A, PCDH11X, CYP27B1, MRAS, SDCCAG8, PKD2, TCEAL1, BCL2, GSC, MSH6, THBS1, CDX2, RASD1, BFSP1, DPPA4, FHL1, SFRP1, PRC1, FLT1, IER3, MYBL1, HBEGF, HS6ST2, GAS1, CSRP2, LRRC17, TFPI2, MCM10, GATA4, KPNA5, EED, MT1G, BBLN, NPM3, FMNL3, FOXE1, THBD, MASTL, LAMA3, GDF5, ENTR1, MATCAP2, MCM5, SYNE1, FGF12, HAND1, GPC3, DICER1, SLC6A15, TYMS, RARA, EPHB3, MYOCD, TLK1, CDC42EP1, HECW2, HOXB13, CDK2, PDHX, CFTR, PCDH19, ULK4, SOCS3, NID2, SF3A1, PMAIP1, CCL2, RASA4, HIC1, CCNE2, DKK1, HEY1, MLN, MME, TNFSF9, LDB2, ATF3, CDC6, TBX1, ATXN1, NUP58, SLC35D2, TM9SF2, GATA3, PCOLCE, TP53, RRAS, ADGRL4, EFNB1, ARHGAP24, DCP2, MMP1, IRS4, AMN, CCNC, RIPOR1, CDK5R1, CDH8, FOSL2, ADAMTS5, PRKG2, PAX5, SMAD4, BMP2, TNFRSF25, CDH4, EDN1, ATAD2, FGFR1, RAP2C, MYO5B, DNMT1, ADGRF4, SCD, POLA2, DKK2, ETS1, CHAF1A, BMP4, CACNA1G, ING1, NUSAP1, HERC4, BRIP1, EPHB2, NKX3-1, AREG, RREB1, DUSP10, KNTC1, EGR3, FBN1, JUN, ZNF117, SFRP5, MCM3, DGAT2, STAM2, TRIB1, LOX, EEA1, COL13A1, CDH11, MT3, GATA2, NECTIN2, CHRDL1, THPO, HELLS, EPHA4, CDK6, USP3, PAPPA, CENPF, CDC20, PLAUR, TP73, PRKG1, SLC14A1, NPTX1, MKI67, PKNOX1, WNT5A, MMP23B, PGM2L1, CHST11, LIG1, VSNL1, VDR, DMD, DLC1, GTSE1, MSH2, XPO1, CDKN2C, CCNB1, BARD1, TRPM3, TRIM10, HOXA5, DUSP6, OTX2, HS3ST1, CDT1, E2F1, CYP1B1, GNAS, TFAP2C, CDKN1C, CCNA1, FANCE, RIPK3, CDKAL1, ITCH, PDE4DIP, SLC34A2, NKX2-8, ITGA2, CDKN1A, GADD45G, NTRK2, SULF1, KCNQ1, CCNA2, RBM4, CNTFR, MBD3, LYPLA1, SUGT1, PPP6C, TEAD4, MCM2, MEIS2, CA11, HOXA10, TIMP3, NIN, RASSF5, RARB, FAM53C, PRKCH, LEPR, ABHD2, FZR1, SLC19A2, GATA6, CDKN2B, STAT3, GMNN, CAV2, SATB1, KCNN4, EFNA1, RYBP, SERPINB2, LGALS3, ATP2A2, SLIT1, ZBTB10, CCNT1, APBA1, PXMP2, GNL3L, NR2F2, FOXA2, ALX3, IL6R, MGLL, EZH2, SOX5, AMMECR1, GATA5, HIC2, BTRC, PLEKHA5, HDAC9, CDC42EP3, FBXO21, SETDB2, DORIP1, CEBPD, CHEK1, ARRB2, ADGRG1, MYOD1, KLF4, ZBTB1, RRM2, MYH10, PMP22, CRIP1, DHH, PGR, PPP1R13B, TBX3, SPACA9, PELI1, BPGM, RFC4, PTHLH, SKP2, FOXP1, GCC2, TRIM15, DSC3, SOX17, G0S2, ITGB1, CCNB2, ETFA, SLC17A5, NDRG1, SUZ12, EHHADH, CDC14A, PAX6, CD164, TP53I11, NFIX, IGFBP1, COL24A1, GJB2, PLK1, TCF7, CALCA, GUCY1B1, RRM1, CCND2, RASSF1, IRX3, CDC25A, CLTRN, MCM6, RBBP7, ZNF37A, RAP1A, DHFR, FIP1L1, PDGFRA, FOXC1, MCM7, AGPAT4, POU3F1, BIRC3, FBXO9, PAX7, GAS6, AKR1D1, FEZ1, ZNF596, H2AX, UCP1, SLC30A4, TACSTD2, ASPH

Column: srep40569-s5.xls-PRC1_target-Search_Term
Caption: Supplementary Table S4
Genes (886): TWIST2, DMBX1, NDN, SPHK1, GATA4, SEMA3A, NR3C2, COL14A1, HLA-B, CIMAP1B, ELMOD1, OSR2, MECOM, FARSB, TBX18, ETNK2, DLX3, RNF220, CSMD3, SATB1, SLC7A8, GATA3, SOX17, CRLF1, HOXB3, RNF43, MAML3, HTR1A, PDZRN3, FOXN4, WARS2, FERD3L, TMEM207, TMEM91, IL5RA, SPATA18, FGF5, PGM2L1, ASCL4, MME, RSPO2, ZC3H13, EBF3, DUOXA2, ALX1, GSC2, LRFN5, PCGF1, PRDM13, HOXB9, ZIC1, LEMD3, SGPP2, C2CD4A, EMP1, STX18, CBX8, HMX1, HRK, AP1AR, ADAMTS8, TWIST1, RPS20, GSC, NTRK1, SHE, NKX3-1, PHIP, HOXD13, ID4, FILIP1L, CHN1, GRM8, TAC1, POU4F1, GJA1, NFATC1, TLL1, IQCH, HOXD10, RTN4RL2, PRDM6, LIPG, GBP2, ARFGEF1, PAPOLG, MAF, NEUROD1, HOXB7, BCL11A, PITX1, RICTOR, HAND2, NRIP3, ZNF536, HOXA10, VWA5B2, TFAP2B, GABRA2, SNF8, FOXE1, RHBDD1, HOXB5, GUCY1A2, IRF5, FOXB1, TMTC4, ZIC2, E2F5, ELAVL3, DUSP6, EYA1, PRDM16, HOXC11, NEFL, NKX6-1, BARHL2, FOXD4, NKAPL, AATF, EYA4, HOXB2, GNG5, HEPACAM2, TMEFF2, RIPK4, DMRTA1, SIX2, TMEM196, ARPP21, VGLL2, ALOX15, IRX2, TBC1D2, CLDN3, ADAMTS20, HS3ST6, TLX2, GHSR, TSPAN33, PTH1R, NKX3-2, CLDN23, MMP25, CLDN7, MAP3K5, VSX2, HPSE2, STX3, CACNA2D1, CLGN, KCNH7, KCNA3, ERICH1, VSX1, UNCX, POU3F1, CCND1, HOXA5, GPC5, ELAVL2, CXCR4, ABCC2, TTC8, ZBTB8B, HECTD2, PRDM1, KANK3, SP8, TMEM47, PCDH9, SERTAD4, MOGAT1, FOXI3, DMRTA2, OTUD1, FGFBP3, GJD2, TGIF1, SLC11A2, CELF4, H2AC25, UNC80, ITGA3, TM4SF1, MAFB, S1PR1, FOXL2, PRDM12, ALPK1, MPPED2, PROKR2, FOXQ1, C1QTNF1, EN2, EGR2, ATP2B1, SLC35D3, GAD1, PENK, PCDHAC1, RAX, LMX1A, MMP24, PNPT1, GPR37, C11orf52, WNT8B, PAX3, CBX2, NPAS4, HMX2, FGF10, ATXN7L1, IGF2, DPY19L4, MKX, SFMBT2, NRN1, PRDM8, CDC50B, ETS1, IHH, HOXB13, LPXN, BLK, FOXF2, SLC30A3, CHCHD7, WNK4, ARG2, EPHA3, GBX2, VSTM2A, PRSS16, WNT6, PRDM14, HCN4, ACVR1C, NKX2-6, SOX14, SLITRK3, CDX2, RBM11, EMX1, MBIP, PTGER4, INSRR, WNT1, DQX1, POT1, CHRNA5, DOCK8, RFX6, TLE1, ONECUT1, HOXB6, TFAP2A, TFAP2C, TBX4, RUNX1T1, VGF, STBD1, CH25H, RUNDC3B, LHX6, YBX2, BNIP2, TBX21, SYMPK, WNT11, PDE1A, CALY, HES1, NEUROD2, ACAN, AHNAK, SIX1, LRRC63, ZIC4, TIFA, HSPB3, PURA, PFDN4, SP6, SHH, RSPO3, TCF15, ISLR2, DNAJC24, NKX1-2, HAS2, CDS1, SLC26A4, SYT4, ASXL3, LHX3, HOXA6, RAB9B, BDNF, PAK5, FAM43B, GCGR, FOXL1, MNX1, NDUFA10, SIM1, COMP, SRD5A2, SINHCAF, DLX4, MMP28, BHLHE23, COL19A1, DMRT2, GNAL, PCDH8, EVX2, EMILIN3, IQCB1, BCL2, GATA6, FAM184B, TLR2, SLC6A15, FGF12, BCHE, STMN2, HOXC13, ZIC3, NKX2-3, ITGA5, FERMT1, ELAVL4, CARTPT, KLHL29, TAL1, HOXC8, PRRG4, SYCP2, ESRP1, MAP3K8, LMX1B, TBX2, LHX2, CCK, CFC1, ESRRG, SYPL2, HNF1B, OSGIN2, CACNA1D, HOXD1, APOO, OSR1, NEUROG2, ADRA2A, GNAO1, MAP3K9, MSX1, ALOX15B, TLE3, FOXC1, HOXC4, LHX9, SGCB, DKK1, BNC1, PARD6B, GDF7, VWA2, RAD51AP2, GRB10, SOX1, RUNX2, EFHD1, OVOL2, FLI1, LEPR, DKK2, EIF4ENIF1, CTSE, CALCR, TGFBR1, KLF5, SHISA3, CACNB2, GDF10, SCUBE3, FIGN, CA3, IKZF3, FOXP2, KIRREL2, CPEB1, FLT4, SALL4, GRID2, PAX5, LMO2, ALG11, DLX5, NPY, HPGDS, FEZF2, GTSF1, CD14, GREB1L, AVPR1A, PDCD10, APCDD1, PRKG1, ANKRD34B, ARSG, IRF8, SNRPB2, CMKLR2, ZNF35, NKX2-8, CALB1, CUX1, PCDH17, NOTUM, FOXB2, ENTREP1, IFNA5, RIPPLY2, BARHL1, SVIP, ONECUT3, SSBP1, RXFP3, DAZL, VIP, CR2, VOPP1, MYT1L, BSX, RSRC1, DUSP15, FEZF1, CCDC73, FOXD2, DLGAP2, PCDHAC2, RETREG1, TP73, IRX3, CHD3, MPZL2, CDKL2, CRHR1, PDE8A, MALT1, HEATR6, FREM2, KCTD16, LHX4, ALX3, SLC26A7, HHEX, PITX3, HOXD9, METTL9, IRX1, SV2B, FOXD1, C1QL1, LBX2, HMGA2, TLCD4, ZFHX4, ABCA5, IL12RB2, WIF1, LHX8, HOXA13, RTTN, SMU1, TBX1, NEUROG1, TXNIP, MKRN3, WT1, MYCN, GJB2, ACBD7, IRS4, HPCAL4, STXBP5L, CNTN5, PAPPA, DLK2, FA2H, TLX1, GATA2, HCN1, SMAGP, ATF3, GPR149, DACH1, KCNA7, XKR6, NPTX1, SEMA3D, MET, HOXA3, LRRTM4, MSX2, PCDH10, CPM, NAP1L2, ESX1, ZIC5, HOXC9, HECW2, PLEKHG3, SYT14, NARS1, ACP1, TENT5D, IRX5, TCF21, OTP, CDH6, NPHS1, ATOH1, GPR12, TBX15, UCHL1, DSTN, LENG9, MYO5B, KCNA1, PLAG1, KLHL12, SAXO2, MYC, TRNP1, LHX1, NR4A2, BAMBI, BUB3, BNC2, TRAM1L1, ANO3, PTHLH, TCHHL1, RSPO1, CBLN2, MFF, CACNA1A, NKAIN2, SLC10A6, TRIM71, PHLDA2, METTL14, TSPYL4, COMMD3, LOX, EN1, HABP4, RPRML, IGF1, ALDH1A2, EVX1, KCNJ8, CCNO, VAX2, IRX6, UTP6, PCDH18, ARHGAP20, ATOH8, LEMD1, SYBU, HELT, HSDL1, GBX1, PKP1, HES3, NTS, FHL2, NPR3, RALGPS2, TRPC1, NAP1L3, GDNF, ZFP36L1, SHOX2, TAFA2, NKX2-1, B3GNT5, EOMES, ISL2, GCNT2, DBX1, GFI1, PNMA2, PKHD1L1, HOXD3, CNPY1, PAX9, FBXL7, ETV2, GDF6, CTXN2, IGF2BP2, RPRM, NKX2-5, HOXD12, WNT10A, KLHL15, MOS, PDE4DIP, TRIM36, GPR6, HOXD8, CELF6, FGF9, SCN4B, POU2AF1, P4HA2, NR5A1, CALCB, OSTN, RGS16, BARX1, SLC6A5, DMRT1, COL27A1, SEC62, ADCY5, PRKCH, GPR88, HOXA7, SLC9A2, SYCP1, HOXD11, HOXD4, IGF2BP3, OLIG3, PPFIA2, SLC40A1, KCNE3, TC2N, COL2A1, DHRS3, SLFN5, MPZL3, DSP, WEE2, KCNH3, FGF20, EBF2, ISM1, SOX30, RALYL, SNAI2, HOXB8, MLLT3, SLC27A2, PTGER3, MAL, GSX1, NKX2-4, CRABP1, KCNG3, PEG3, COCH, FOXA1, EPHA7, PRRX1, SCG3, FOXC2, CDK6, LIN28B, STEAP2, IRX4, SFI1, GJC1, TBX20, ESS2, KCNA4, NEFM, TUBA4A, ALCAM, PCGF2, KCNK15, TFAP2E, ALX4, OLAH, FAIM, PTH2R, WNT3, CBFA2T3, ICA1L, WIPF1, TLX3, PTPRN, NOG, PLTP, SLITRK1, MAFA, IFNA4, CAV1, CDK5R2, PEG10, OLFM3, POPDC3, JCHAIN, CBLN1, LRRCC1, CCN1, MBNL3, GJA3, LRRTM1, PCLO, SIX4, PITX2, SP9, PTF1A, IGF1R, ATXN7L3B, PRSS12, ID1, CALCA, SATB2, FBXO43, FBXW7, GPR50, ARL6, LSM14B, POLE3, DUOX2, SRGN, LBX1, DLX6, MLF1, FRZB, CAST, TMEM163, CFAP65, TCEAL1, HOXC12, GPRC5C, VPS50, PAX1, HEATR1, LOXL2, XKR7, HOXA11, FOXA2, PHOX2B, NXPH4, FGD4, TBXT, RAB28, BARX2, RIMKLB, LHX5, HOXA9, HOXA1, PRRT4, PAX2, FST, NHLH2, IGF2BP1, TCHH, POU4F2, ZPBP2, ZNF367, GREM1, SKOR2, LCP1, SEMA3C, GPX8, SKOR1, ALKAL2, CYB5R4, FGF4, GNG11, IL20RA, ST8SIA2, CDH3, WASL, PPM1N, IRF4, CRYBA2, CNNM1, ZFP91, BHLHE22, PDP1, STK31, HOXA4, HOXA2, ARID3B, TPM1, CASZ1, SH3YL1, AVL9, CCND2, VAX1, KCNC4, DMRT3, NGFR, SERINC1, HOXC10, FAM169A, LRATD2, HEY2, PCDH7, SIX3, CNR1, FOXD3, ZDBF2, TRANK1, HTR7, TENT5C, PPP1R13B, B4GALNT2, GATA5, RASGRF1, OPA1, HOXB4, PDX1, TTLL6, IGFBP5, HOXC5, CELSR3, FOXF1, SLC17A6, ONECUT2, GALNT3, OVOL1, EFNA5, AP1S2, SCGB3A2, CYP4X1, HOPX, CEBPD, NRK, POU4F3, MYB, SIX6, SLC16A6, SLC45A3, MTX2, AMIGO1, BHLHE41, SCN3B, COPS2, ADRA2B, ABHD3, RELN, FOXA3, ISL1, POM121L2, DPP10, ARMC8, SIM2, EBF1, SLIT2, PROK2, HAND1, NR2F2, CYP26A1, SLC6A4, TMEM59L, HOXC6, SLC32A1, FEV, DLL4, JAKMIP3, RGS9BP, EDN1, TMEM126B, NMBR, LEF1, HMX3, NEUROD6, SOCS2, IL7, LIN28A, FGF19, ADCYAP1

Column: srep40569-s5.xls-PRC1_target-Gene_Symbol
Caption: Supplementary Table S4
Genes (889): EOMES, TBC1D2, FOXC1, ADAMTS8, KLHL15, MOGAT1, SP6, KCTD16, ALX1, BCL2, FEV, SMU1, PAX5, HOXB2, MSX2, DOCK8, ONECUT1, C1QTNF1, SHH, NDUFA10, HOXB3, VWA5B2, SCG3, VSX2, LRRCC1, PHLDA2, AMIGO1, CFAP65, AHNAK, MECOM, ALDH1A2, HES3, SHOX2, ADAMTS20, TC2N, RPRM, UCHL1, TENT5D, CXCR4, IGF2BP3, DUSP15, PCDH17, HOXC8, CYB5R4, ATXN7L3B, ZIC5, BCL11A, ETNK2, ARL6, ABCC2, MKRN3, HOXA11, IRX3, SKOR2, ARHGAP20, INSRR, GNG11, TLCD4, MYT1L, IGF2BP1, AVPR1A, IRX2, PRDM1, TMEM47, ZIC1, MLF1, ADRA2B, FOXF2, TMEM163, SHE, STEAP2, CPM, HOXA1, AATF, BNC2, GNG5, HSDL1, CCK, SLC6A15, IL7, POPDC3, JAKMIP3, TLR2, NPTX1, CLDN23, PDE1A, ACAN, FOXD3, BHLHE41, VWA2, EIF4ENIF1, PRRT4, GJC1, PKP1, RSRC1, FOXD1, MAML3, NEUROD6, FGF20, DMRTA2, ZIC3, EYA1, GFI1, HOXB9, ASXL3, TMEM59L, NKX2-4, TFAP2A, PITX1, LCP1, SERINC1, FBXL7, KANK3, DBX1, NTRK1, LOX, FGD4, FAM184B, SIX6, DUSP6, MPZL3, SIX2, HOXC10, NKAPL, SCGB3A2, CFC1, DKK2, ZC3H13, HPGDS, IRX1, ZNF35, SIX1, BCHE, IRX6, WARS2, MMP28, TENT5C, HEATR1, DLX5, COL19A1, TBX4, MSX1, LEF1, SLC35D3, ZBTB8B, OSR1, METTL9, POT1, SRGN, ISM1, GNAO1, FGF10, FOXL2, ELAVL4, NRIP3, BUB3, MLLT3, ACP1, POU4F1, OSGIN2, ERICH1, EFHD1, XKR7, TLE3, NKX1-2, HCN1, IRF8, RSPO3, PITX3, GUCY1A2, PPM1N, POM121L2, CHN1, RTN4RL2, ALOX15B, PCDHAC2, SIM2, IGF1R, HTR7, ESRP1, NR4A2, PENK, RUNX2, ALKAL2, SERTAD4, GHSR, NR3C2, GREM1, WNT6, BLK, LIN28B, SP9, ZFP91, ZNF536, TLE1, MYO5B, JCHAIN, CCND2, TTC8, ITGA3, NR2F2, CLDN3, PPFIA2, CRHR1, KCNA3, CTXN2, RNF43, GDF7, LENG9, PLTP, TBX20, FST, PCDHAC1, SINHCAF, RPRML, NTS, DLX6, TTLL6, HOXA13, HECW2, RGS9BP, KCNA1, TMEM126B, STXBP5L, TLX3, NKX2-6, HOXA7, IFNA4, NEFM, LHX8, CHCHD7, CAV1, RSPO1, SMAGP, CALCB, CIMAP1B, CMKLR2, VGLL2, GSX1, APOO, PRKCH, NEUROD2, SCN4B, CARTPT, SYCP1, FEZF2, NKX2-8, DLK2, ID1, HOXA2, SOCS2, SLC6A5, PRRX1, RHBDD1, NKAIN2, HMX2, LOXL2, CLGN, VAX2, SEMA3A, FGFBP3, CHRNA5, TIFA, FILIP1L, ELAVL2, POU4F2, PHOX2B, NGFR, LHX3, EFNA5, FOXQ1, CDK5R2, IL5RA, SYT4, HSPB3, RICTOR, ENTREP1, SLC6A4, PRDM6, GPR6, MET, BARX2, SNRPB2, AP1S2, GPR37, FOXA1, EYA4, HMX3, RUNDC3B, NFATC1, LRRC63, TAFA2, MTX2, SHISA3, CBFA2T3, ATXN7L1, LRFN5, EMILIN3, IRX4, EDN1, IKZF3, MME, CELSR3, SOX17, LHX2, TLX2, EVX1, LMO2, FOXD4, UNCX, HOXB5, DAZL, SGPP2, H2AC25, ADRA2A, RFX6, SV2B, DMRT2, MMP24, TRNP1, TBX2, FOXF1, GCGR, GPC5, CHD3, PAPOLG, SAXO2, COCH, ETV2, HTR1A, CDS1, SLC32A1, TMEFF2, RIPPLY2, PTPRN, ITGA5, PARD6B, NDN, C1QL1, WIF1, APCDD1, FOXI3, UNC80, HEPACAM2, SIX3, PTH2R, SRD5A2, PCGF2, DSTN, PTH1R, CALY, EVX2, METTL14, ABHD3, DLGAP2, COL27A1, MYC, CCDC73, FREM2, HOXC12, MAF, MBNL3, WNT10A, DMRT1, KIRREL2, GATA6, PLAG1, CACNA1D, ALX4, PEG3, DSP, DHRS3, COPS2, GRM8, NPAS4, TFAP2E, HMX1, LHX4, WIPF1, CLDN7, FIGN, NKX3-1, ID4, MALT1, FOXD2, ACVR1C, NOG, MFF, WASL, SOX1, BARHL2, ASCL4, LBX2, EN1, CYP4X1, WNT1, HOXC6, SLC7A8, RTTN, PDCD10, NXPH4, AP1AR, AVL9, EMP1, TSPYL4, DMRTA1, SCN3B, PTF1A, PAX9, GDNF, IGFBP5, GPX8, HOXA9, PRDM16, MAFA, GPR12, ESX1, HOXA3, STMN2, FOXL1, NHLH2, RPS17, TAL1, GALNT3, FGF5, HOXD9, VIP, GPR88, OCLN, HOXD11, NPHS1, ONECUT3, LBX1, CNNM1, MAP3K5, NEUROG2, ALOX15, KCNG3, BAMBI, TRIM71, RALYL, VSTM2A, TRAM1L1, TGIF1, HOXC11, ST8SIA2, VSX1, CASZ1, EN2, TXNIP, IGF2, IGF2BP2, FEZF1, EBF3, ICA1L, CCN1, SNF8, HHEX, ZNF367, SLFN5, COMP, PCDH18, SLC10A6, PCDH10, NKX6-1, PCDH7, HOXA10, NMBR, HOXD12, LRRTM4, CCNO, BSX, CSMD3, CELF4, NAP1L2, B4GALNT2, TRANK1, SLITRK1, PFDN4, MPPED2, CTSE, FOXA2, SLITRK3, ISL1, SCUBE3, FAIM, HOXC4, ZIC4, EBF2, NR5A1, ZDBF2, EPHA3, HLA-B, HOXB7, HRK, E2F5, WNT3, BDNF, SYMPK, RAX, ELMOD1, IFNA5, BNIP2, RBM11, CDK6, NKX2-3, PROK2, HEATR6, SALL4, LMX1A, ANO3, BHLHE22, MAL, TMEM91, IHH, GATA3, CRLF1, GREB1L, UTP6, POU2AF1, PEG10, CUX1, CDH6, PITX2, LEPR, DACH1, FOXB2, SKOR1, SPATA18, ADCY5, RELN, RPS20, GPR50, SFI1, HAND2, TLL1, HOXC13, IRF5, RAB9B, OSR2, GJD2, FBXW7, PAK5, SYCP2, SEMA3C, TWIST1, BHLHE23, EBF1, HOXB8, SLC11A2, CBLN2, LHX9, PKHD1L1, FERMT1, ARPP21, CBX2, OTUD1, HABP4, PAX1, TP73, LSM14B, WT1, PTHLH, HOXD1, CDX2, FOXB1, PRDM12, CBX8, EPHA7, FOXE1, PRDM8, MAP3K9, TLX1, RUNX1T1, CA3, RNF220, CACNA1A, ALX3, IQCB1, SATB2, PLEKHG3, XKR6, ARSG, MYCN, HAND1, PDE8A, TM4SF1, HECTD2, CALCR, SH3YL1, HNF1B, SVIP, PRSS12, S1PR1, SPHK1, ARMC8, KLF5, ALCAM, HOXD3, STBD1, NARS1, SP8, OVOL2, FARSB, SATB1, GJA1, KCNJ8, LEMD3, CR2, GRB10, GRID2, TCF15, PCLO, BNC1, TAC1, CNTN5, HAS2, ARFGEF1, NEUROD1, CRYBA2, RASGRF1, FAM43B, FLI1, LPXN, CDKL2, YBX2, LMX1B, NEFL, FOXA3, TRIM36, PCDH9, CDC50B, HOXA4, KLHL29, C11orf52, FGF12, POLE3, HOXC5, PDX1, FERD3L, FGF4, SLC45A3, HPSE2, ISL2, DLL4, OVOL1, ANKRD34B, LRRTM1, GSC2, HEY2, GNAL, EMX1, HOXD13, SLC17A6, GATA4, ALPK1, PROKR2, FOXP2, HOXA6, CCND1, CH25H, GAD1, FAM169A, GPRC5C, FGF19, FLT4, TCF21, SLC27A2, SLC26A4, TUBA4A, RIPK4, ACBD7, SEMA3D, GTSF1, ARG2, MAFB, C2CD4A, TCHHL1, SLC9A2, SFMBT2, RAD51AP2, HOXB6, P4HA2, FHL2, SIM1, PAPPA, MYB, EGR2, TFAP2B, TWIST2, IQCH, TBX1, HELT, POU4F3, SLC26A7, TCHH, ADCYAP1, SIX4, MMP25, GJB2, CPEB1, ATF3, PRRG4, LIN28A, DKK1, SLC30A3, IRX5, HMGA2, ZPBP2, TRPC1, KCNA7, HOXB4, PRKG1, ESRRG, SNAI2, ISLR2, PRSS16, CALB1, NEUROG1, NKX2-1, PPP1R13B, TMEM196, RALGPS2, BARHL1, ETS1, ATOH8, SYT14, SOX14, SYPL2, LIPG, PGM2L1, WNT11, ATP2B1, KCNC4, GDF6, NRN1, FRZB, ZFHX4, NAP1L3, CACNA2D1, ZFP36L1, MBIP, MNX1, CALCA, KCNH3, CACNB2, CD14, CDH3, DMRT3, PRDM14, NPY, FOXC2, TMEM207, CRABP1, TMTC4, OPA1, SEC62, CNR1, HOXD8, MOS, DLX4, PNPT1, HCN4, COL14A1, PCDH8, CEBPD, SLC16A6, PCGF1, PTGER4, WNT8B, OLFM3, CYP26A1, DUOXA2, TGFBR1, LHX1, NRK, GNAS, STK31, HOXA5, GSC, KCNH7, NKX3-2, TBX18, NKX2-5, HOXB13, ONECUT2, DMBX1, NOTUM, GCNT2, DQX1, STX3, PAX3, GABRA2, PAX2, HS3ST6, SGCB, PDP1, RIMKLB, PNMA2, PTGER3, ATOH1, OLIG3, SOX30, SSBP1, CAST, HOXD4, PHIP, GBX1, MAP3K8, CELF6, SLIT2, FOXN4, OTP, WEE2, FBXO43, MPZL2, GATA2, LRATD2, MKX, DLX3, GBP2, IRS4, ABCA5, VAX1, B3GNT5, WNK4, PDE4DIP, GBX2, VGF, OLAH, GPR149, TBX15, PURA, LHX5, COL2A1, LHX6, FA2H, TCEAL1, VOPP1, GATA5, TBXT, NPR3, RSPO2, HOXC9, DUOX2, GDF10, ALG11, IL20RA, KCNE3, IRF4, KLHL12, TBX21, IL12RB2, HPCAL4, DPY19L4, HOXD10, ARID3B, ESS2, PRDM13, GJA3, POU3F1, OSTN, DPP10, COMMD3, STX18, LEMD1, RETREG1, VPS50, SLC40A1, KCNK15, RXFP3, CBLN1, PDZRN3, HES1, FGF9, HOPX, TPM1, BARX1, RGS16, TFAP2C, KCNA4, ELAVL3, ZIC2, RAB28, DNAJC24, IGF1, CNPY1, SYBU, TSPAN33

Column: srep40569-s5.xls-PEITC_target-Search_Term; srep40569-s5.xls-PEITC_target-Gene_Symbol
Caption: Supplementary Table S4
Genes (612): RNASE9, HPSE2, AOPEP, CDC42BPG, RBKS, MECOM, SNX27, DAB1, NXPH2, SDCBP2, TIFAB, LHX5, PDE1A, TAFA5, PLD5, NDUFS4, EPO, KLHL29, COL22A1, TMEFF2, NAXD, SYNPR, CNGB3, CDH26, ASCL2, RNASE11, POTEA, LAIR2, ARHGAP27, CSNK1G3, DCLK3, FGF13, MTPN, NDST4, ITGA9, LAMA2, UNC13C, SPAM1, TNMD, GAD1, B3GNT6, NR3C1, PLPP3, FBXO8, RC3H2, ACOXL, PLXNA4, CUX2, EYS, IL33R, TFAP2D, ADARB2, ST8SIA3, MAS1L, CORO1C, EPB42, PKNOX2, GFRA1, ADAM19, BCOR, ZFP2, WDR77, TRIM15, RYR3, ZNF844, ENOX1, FRMD4A, MAGED1, TSSK1B, MAML3, FXYD2, BTNL2, ZNF366, CNTLN, FPR2, ABLIM3, LAMC2, SPARCL1, C7, INA, CACNA1I, FLG2, AGAP1, OR8K3, PLCG1, VPS37D, ITPR3, HLA-DOA, ADCYAP1, IGLON5, HEPACAM2, GYS2, GBP1, ADAP1, EPCIP, NFASC, CYP4B1, CDC42SE2, GABRQ, PRKCH, DHRS9, WHAMM, SFRP2, MAGEB6, GRIP1, FEZ1, HECW1, ALOX15, FAM171B, PTP4A3, GAS2L1, DEFB134, XAB2, FRMD6, DNAJC13, ROBO1, DLGAP1, SYNGAP1, CAMTA1, THRB, QRFPR, RCC2, MAGEA1, F3, HECW2, DCLK1, NAV1, UBLCP1, SCN2A, PUF60, BSPRY, GLRB, KLRC1, ICOS, CXCR3, CST9, CD96, CDH8, SRD5A3, DGUOK, ACMSD, PTPRG, CLDN8, ADAMTS10, XPA, LIPC, SH3BP4, ARID1A, FXYD3, C1orf87, PHF6, SPART, OR7G2, SDC4, DCHS2, PCDH18, NOLC1, IQCJ, PTPRH, PHLDB2, NPAS3, FAT1, B3GALT1, PCDHA6, EPHX4, ZIM3, PRKN, RGS13, GHRHR, OR5K2, GPX5, IGSF21, FZD6, NHS, SAMD14, GAD2, MS4A4A, INPP4B, FLRT2, SNRPN, FGF2, SLC5A7, RIMKLB, LYPD1, LPCAT2, DPYS, WNT8B, MYH15, TBC1D9, WNT5A, CXorf38, CADPS, SNCA, RORA, ADH1A, LMO7, CD40LG, ZIC4, CCDC152, DNAH6, PRR15L, XCR1, CDH19, FABP2, RUNX1T1, MORN1, OR6K2, ZSWIM1, SLF2, VSNL1, NRG2, ZNF71, KCNJ15, ARHGEF3, FMN2, ZNF648, DAZAP1, TMEM190, THSD4, FBN1, HS3ST2, KCNK2, MUC16, ELAVL4, TLR5, RESP18, BZW1, MBP, USH2A, MSX1, TMEM121B, SYNJ2, GREB1, FAM124A, ABR, HSPB3, LPO, OSBPL1A, KCNK3, ADRA1A, ZNF442, KNDC1, CALML3, FUT2, GNG7, ZNF608, ADAMTS2, C4orf17, COL5A2, ST6GALNAC3, RAB40C, TIMP2, SLC25A21, COL1A2, DRC4, GABRA6, UBE2E2, KCTD16, ZNF236, ACSL6, HSBP1L1, JPH1, CCDC12, ZFP92, NTRK3, GRM3, ZNRF4, RABGAP1L, CPZ, FSD1, PAPPA, IFI16, INHBA, TRPM8, DDO, EBF2, SFRP1, KCNH1, D2HGDH, GABRP, SCNN1A, GRP, STXBP2, EXOC7, DPP10, PGBD5, CLSTN2, C1orf226, PAK3, VWA3B, PEX5L, NCKAP1, PDHA2, LDOC1, SCN9A, ZNF652, ZMAT4, PLP2, SORCS3, NKAIN3, KRTAP7-1, MAP1B, AFF2, SPATS2L, MYRIP, ST14, ZBTB46, RGS8, C19orf18, MYLK, COG5, LRRC7, SLC4A4, ELOVL7, FMR1NB, RAB26, HOXA11, CHN2, AKAP3, EPS8L1, HNF4A, HLA-DPB1, NARF, RGS6, PLG, REG1B, GRM8, BACE2, VWC2, GTF2A1L, AK5, SEC16B, AHNAK2, ELL3, GIN1, IRAK1, TFPI2, CAMK4, THRAP3, C19orf44, TMEM132D, NPY1R, KLHDC8A, OR10C1, CFAP298, EBF3, DDIT3, SYT12, CEACAM8, AHRR, PRDM5, DLGAP3, C8orf48, GALNT3, OR51B4, DENND1C, UCK2, ADGRE1, F11R, ADD2, TRPC7, PAK5, MSLN, ROCK2, BAALC, SCOC, ELF2, DLGAP2, FABP4, CACNA1A, AJAP1, OR51I1, GLUD2, CEACAM20, TYRP1, ACSS3, NELL2, MAP7, GALNT13, GABRB3, TMEM233, RINT1, EPHA3, NTM, GABRA5, CTNND2, EML1, RPS18, ZNF589, SEMA3E, KCNIP4, RAB27B, SLITRK2, TTR, SH3GL1, LRRCC1, GDAP1, CCL7, JUP, CLCA1, ZNF365, SRRM4, TRPM3, BANK1, MAGEA10, SEMA3F, NGB, AMOTL1, SCGB3A2, PIGW, CPNE4, PPP2R2B, TSPAN14, PBX2, KCNJ1, NRXN3, TFCP2L1, DTNB, FAM50A, OR51E2, TTC29, GLRA1, EHD3, MAGI2, CD8A, TRIM63, DMBT1, DTNA, NXN, RASSF5, FOXE3, FBLIM1, COX8C, CDH6, NOTCH1, COL23A1, UGT1A10, GRIA4, PCDH17, RSAD2, TSBP1, FGFR2, CSMD1, CR2, RFTN1, CTTNBP2, DNAH5, DPY19L1, SLC26A5, SAT1, SPRR4, CD55, SLITRK4, NALF2, TMEM132C, GDNF, CFTR, JAKMIP2, STAC, RUNX2, ITGA6, CALD1, RAB11FIP3, BSPH1, ODAPH, KLF8, LAMA4, PCDH10, TOX2, PTHLH, KCNG4, NFE2L2, AFF3, CCDC144A, TENT5C, TRIM31, VEPH1, GNAI2, MITF, ATP1A2, SLC6A17, PLCB4, VANGL2, MYO18B, ARHGAP15, COL25A1, KCNU1, IQGAP2, GFM1, MOCOS, ADD1, NEK6, LAMB3, LRTM1, PPP1R9A, SRGAP3, NTN4, LHFPL3, CTNNA2, DACT3, LY9, PLRG1, PAX3, AP3B2, SKI, UBE2E3, IGFL3, SLC26A9, PARD3B, PXDNL, CNDP2, DPF3, GFI1, MOG, MGMT, VWA5B1, FLI1, IBSP, ARTN, IDO1, PDZD2, SLC39A10, OR5K1, ARMCX2, NCKAP5, F13B, ITGA2, OR52N5, SLC24A5, EVX2, UNKL, PTPRN2, GGA3, INSYN2B, MAGEA12, MMP14, ELMO1, RPH3AL, IPCEF1, DLC1, TCF12, CNOT3, CCDC102B, DEFA6, DENND4A, ZSCAN1, ALCAM, NFATC2, NAALADL2, ABAT, B4GALNT2, KCTD1, BAMBI, MAEA, MAP2K5, TEX10, NUAK1, RAI1, PEG3, PCDHB15, NAIP, TEAD1, SH3RF3, GPR158, LPAR3, ARSD, LRP5, VWC2L, KCNC3, ADGRA1, CCDC33, AFM, BACH2, SPIRE2, POU6F2, GAL3ST2, SYTL2, ARMCX1, KCNA3, CRMP1, DSP, SIRPB2, BIN1, SLC9A3, MED12L, RPTOR, PAX7, CLMB, OR51B5, CACNA1H, EPAS1, PTH2R, SPATA31H1, TCERG1L, GCNT4, IGFL2, STK32C, RNASEL, SOX3, TAP2, PGD, FNDC11, ESRP1, F2RL1, RALYL, SPAG16, MIA2, MGLL, ANGPT1, CCBE1, FAM107B, IL13RA2

Column: srep40569-s4.xls-hypermethylation_0_15-Unnamed_1
Caption: Supplementary Table S3
Genes (398): DPP10, ADGRE1, GALNT13, FBN1, FMR1NB, UBE2E3, ADARB2, GRM3, SYTL2, MAP7, PRKCH, VPS37D, TRPM8, PLRG1, OR5K2, GBP1, PRDM5, FGF2, OR51B4, MAS1L, USH2A, GNG7, ST14, CDH8, UCK2, SOX3, IGSF21, PGBD5, RNASEL, SDCBP2, CCDC33, THRAP3, PEX5L, MGMT, KCNK2, PTH2R, COL23A1, KCNU1, ROCK2, IL13RA2, NAALADL2, CLCA1, ALCAM, XPA, RYR3, PKNOX2, SUGCT, FSD1, BTNL2, MOCOS, CAMTA1, TMEM132D, LDOC1, ITGA9, F11R, TIFAB, EHD3, SH3GL1, PDZD2, LPCAT2, ZIC4, SPRR4, VWC2, CLDN8, GABRQ, PBX2, BSPH1, SLC9C2, HOXA11, GAL3ST2, DMBT1, UBE2E2, ZFP2, SFRP1, MOG, ALOX15, GIN1, SPINK13, FABP4, ROBO1, UNC79, ARMCX1, RC3H2, FAM124A, GABRA6, CNOT3, NXN, ZFP92, HSPA1B, SRRM4, FABP2, PCDH17, SLC6A17, SPART, ARHGAP15, ZNF589, SEC16B, FAM50A, D2HGDH, SORCS3, SPAM1, GPR158, KCNC3, COL22A1, ZNRF4, FRMD6, NPAP1, TDRP, DTNA, MECOM, IGLON5, C1orf87, FEZ1, ABLIM3, TMEM233, ZNF366, CDH19, NKAIN3, ADGB, DACT3, EYS, SLITRK4, SH3RF3, ZNF112, CAPN15, RFTN1, OR10C1, GABRP, ADAP1, EPHX4, TFAP2D, ZNF236, IFI16, KCTD16, ST8SIA3, ZNF648, STAC, ANGPT1, UBLCP1, NOTCH1, TBC1D9, AHNAK2, MAGED1, NAV1, ANKRD40CL, EPAS1, ZNF652, ADAMTS10, SPATS2L, RNASE11, SNX27, AHRR, ELMO1, PDHA2, HLA-DPB1, MYH15, TIMP2, IDO1, DCLK3, PCDHB15, ODAPH, REG1B, SH3BP4, CDHR1, PLP2, TLR5, VANGL2, SYNJ2, SCOC, NXPH2, DLGAP2, KLHL29, DNAH6, UNKL, TFCP2L1, SLITRK2, SRRM3, CDH6, SPAG16, GNAI2, RESP18, CPZ, AMOTL1, HECW2, IGFL3, TENT5C, OR7G2, JAKMIP2, NHS, CCDC12, EFCAB11, MAML3, MARCHF1, CD8A, DENND1C, RORA, B3GALT1, CTTNBP2, DPF3, OR51I1, ITPR3, CCL7, PXDNL, WNT5A, PAPPA, VWA3B, CNGB3, CPNE4, SCGB3A2, DPY19L1, OR6K2, HS3ST2, ICOS, ZNF844, ACMSD, NGB, THSD4, COL1A2, LHFPL3, IQGAP2, SYNGAP1, STK32C, SFRP2, RPS18, CXorf38, TYRP1, TRIM63, HLA-DOA, CSMD1, KCNA3, TMEM132C, ACSS3, RAB40C, VWA5B1, FBXO8, CEACAM8, SLC9A3, EBF2, FNDC11, ZSCAN1, TRIM31, LRP5, MITF, DNAJC13, CLSTN2, CORO1C, XCR1, IBSP, ZNF608, FAT1, DEPTOR, TFPI2, OR51B5, PTPRG, RAI1, GRM8, B3GNT6, OR52N5, NAXD, MAGEB6, NDST4, DCLK1, RSAD2, F2RL1, RBKS, GREB1, CTNND2, MAP1B, VSNL1, TSBP1, SLC5A7, NTN4, SYT12, CAMK4, ZNF365, EPS8L1, MYRIP, GALNT3, CCER1, TMEFF2, ZSWIM1, GRIP1, ARSD, LPAR3, TCERG1L, KCNK3, RINT1, KLHDC8A, SRD5A3, SEMA3E, FMN2, ELL3, RAB26, EBF3, ADGRA1, OR5K1, PHLDB2, INHBA, MYO18B, ZMAT4, PXDC1, DLC1, NUAK1, DEFB134, COL5A2, MS4A4A, SLC24A5, PGD, CD40LG, ADH1A, ZNF442, SDC4, AP3B2, INA, FOXE3, FLRT2, CUX2, TTC29, EPO, MED12L, CCDC144A, FAM171B, JPH1, CDC42BPG, RAB27B, C7, SPIRE2, OR8K3, ITGA2, TTR, ASCL2, RGS6, C8orf48, KIAA0825, LHX5, NPY1R, F3, FRMD4A, GFM1, CCDC152, BAMBI, KCNG4, CALML3, ADAM19, HECW1, CFAP298, MAGEA1, SEMA3F, F13B, TMEM190, AOPEP, UNC13C, GABRB3, DPYS, TEAD1, DDIT3, WHAMM, MMP14, ZBTB46, SKI, SCN9A, RIMKLB, HSBP1L1, OR51E2, TAFA5, QRFPR, SPARCL1, CHN2, AFM, NALF2, AKAP3, ZNF71, PLD5, TRIM15, NOLC1, VWC2L, FLG2, GLUD2, CFTR, PLG, KRTAP7-1, RPH3AL, KNDC1, DNAH5, BSPRY, MAGI2, PCDH18, NDUFS4, ST6GALNAC3, CLMB, DEFA6, ENOX1, C19orf18, SAMD14, RBFOX3, DLGAP3, MSX1, ZIM3

Column: srep40569-s4.xls-hypomethylation_-0_15-UCSC_RefGene_Name
Caption: Supplementary Table S3
Genes (80): HLX, BRINP3, GALNTL6, TAS2R16, OPRD1, AGBL4, SRGAP1, MUC17, TAAR9, FMNL1, DNASE1L2, TMEM26, RGS7, MFSD2B, GABRQ, KLKB1, CAMTA1, PDE4A, BARHL1, MAGI2, NAT1, RNF130, LPAR4, CPLX1, ALCAM, PKHD1L1, KRT28, SLFN13, GOLGA3, GPS2, SERTM1, DIPK2A, TRAM1L1, TPRKB, SERINC2, PVALB, ZNF396, IRF8, STUM, ZNF521, CSMD1, LAGE3, HS3ST3B1, ROR2, ZNF7, ZNF235, HELT, ADAP1, CYP2U1, SETD5, KCNH4, WDR97, TLX3, DKK2, ADCY9, UGT8, GARIN4, KIAA1328, HPS3, ATG14, LRRN1, NPY1R, SLC35F1, EBF2, TAP1, RCN3, XKR4, MUC21, CBX7, GPR37L1, ALS2CL, HTR1B, CFAP74, RASAL1, KCNB2, CPQ, CCSER1, SIGLEC15, ITGA2B, LHX9
